Paper: PMC8479524
Gene lists read by software from the paper's tables and supplementary files (Rummagene). Names were converted to human gene symbols, whatever the organism studied; row order is not kept.

Column: JSP2-4-e1161-s003.docx-0-Gene
Caption: cDNA using the High Capacity cDNA Reverse Transcription Kit (Applied Biosystems). Target genes (Table **S1**)  Table S1 Genes of interest for ADMSCs cultured within formulation S‐50 for 14 days in the presence of soluble GDF‐6.Table S2. Proteins of interest for immunofluorescent labeling of ADMSCs cultured within formulation S‐50 for 14 days in the presence of soluble GDF‐6  Click here for additional data file
Genes (7): ACAN, CA12, FOXF1, GAPDH, KRT19, PAX1, SOX9

Column: JSP2-4-e1161-s003.docx-1-Protein
Genes (5): ACAN, CA12, FOXF1, KRT19, SOX9
